Paper: PMC9246325
Gene lists read by software from the paper's tables and supplementary files (Rummagene). Names were converted to human gene symbols, whatever the organism studied; row order is not kept.

Column: BST-50-1133.nxml--Gene_product
Caption: model of T1D suggested that many genetic loci can influence the gut microbiota composition (**Table 1**)  Host gene effects on gut microbiota in NOD miceMYD88TRIFNOD2MHC moleculesIL-2IL-10
Genes (5): IL2, MYD88, NOD2, IL10, TICAM1
